Paper: PMC7928235
Gene lists read by software from the paper's tables and supplementary files (Rummagene). Names were converted to human gene symbols, whatever the organism studied; row order is not kept.

Column: NIHMS1581041-supplement-1.docx-2-Gene
Caption: did not remit (HRS score after treatment > 7, n=12) to antidepressant treatment (see **Supplementary table 1**)
Genes (12): ADCY1, ADCY3, ADCY6, ADCY7, ADCY9, BDNF, CAV1, FLOT1, GNAL, GNAS, IL6, VEGFA
